Paper: PMC6624958
Source: Rummagene, which extracts columns of genes from supplementary tables. Genes are given as human symbols even where the study used another organism, and not in the table's order.

Column: 12936_2019_Article_2860.nxml--Enzymes_involved
Caption: are eliminated via metabolic pathways, and principally by cytochrome P450 enzymes [8, 47–60] (Table **2**)  Important enzymes in the metabolism of anti-malarial drugsCYP2B6, 3A4, 2D6UGT1A9, 2B7CYP2A6CYP3A4>2B6,3A5CYP3A4CYP2C8, 3A4>2D6CYP2D6CYP2C8CYP2C19NAT2
Genes (6): CYP2C8, CYP2D6, NAT2, CYP2C19, CYP2A6, CYP3A4
